Paper: PMC13078710
Gene lists read by software from the paper's tables and supplementary files (Rummagene). Names were converted to human gene symbols, whatever the organism studied; row order is not kept.

Column: mmc2.xlsx-TableS4-Unnamed_10
Genes (209): A1CF, ABCA6, ABCC3, ABHD15, ACACB, ACP1, ACP2, ADH4, ADRB1, AFF1, AKR1C4, AKR1C8, ALG12, ALKAL2, ANGPTL3, ANGPTL4, ANGPTL8, ANKRD28, ANO9, APOA1, APOB, APOC3, APOE, APOH, ASAH2B, AXL, B3GAT3, BAHD1, BPIFA1, BRWD1, BTN1A1, BTN2A1, BTN3A1, BUD13, C17orf58, CAMLG, CARMIL3, CCDC57, CCDC92, CCHCR1, CD300LG, CELSR1, CHD4, CNOT12, COASY, COL18A1, COPB1, CREB3L3, CRELD2, CYB561D1, DBI, DGKQ, DHRS11, DMRT1, DNAH10, DNAH12, DNAJC4, DND1, DOCK6, DOCK7, DOK7, EDC4, EDEM3, EFNA3, EML3, ENTPD6, EPN3, ERLIN1, FAAP20, FASN, FGB, FITM1, FLACC1, FNIP1, G6PC1, GAS6, GCKR, GGNBP2, GIMAP7, GOLM2, GPAM, GTSF1L, HARS1, HDHD5, HGFAC, HNF4A, IFFO1, INHBC, INHBE, INPP5A, INSR, IRAG1, JAGN1, JMY, KAT8, KCNN4, KIF27, KLHL36, LCAT, LIPC, LPL, LRRC45, MACF1, MAP3K4, MARCO, MBOAT7, MCC, MERTK, MIMS1, MLX, MLXIPL, MPRIP, MTA2, MTARC1, MTMR11, MYO19, NOP2, NOSTRIN, NR1H3, NRL, NRN1L, NUDT22, OARD1, OR8U1, OTUD7B, PACSIN1, PALM2AKAP2, PCK2, PDE3B, PEPD, PGBD1, PGS1, PKP3, PLA2G12A, PLCE1, PLIN1, PNPLA3, POR, PPARG, PRKAG1, PRKD2, PRSS55, PSMC3IP, PSMG1, PTOV1, RAB2A, RAPGEF3, RIGI, RMI1, ROM1, RREB1, RSL1D1, RUSC1, SARM1, SEC31B, SEMA3G, SERPINF2, SETD5, SH3YL1, SHBG, SIGIRR, SLC12A4, SLC25A30, SLC2A2, SLC39A8, SLC48A1, SLC9B1, SLCO1B1, SNN, SOS2, SP5, SPATA20, SPC25, SPRYD4, SSRP1, STUB1, SUN2, THADA, TIMD4, TLCD5, TM6SF2, TMC4, TMCC2, TMEM106B, TMEM120A, TMEM175, TP53I13, TREML1, TRIM51, TSPAN5, TTC38, TXNDC11, UBE2Q1, UGT1A10, UGT1A6, UGT1A7, UGT1A8, UGT1A9, UNC5CL, VCAN, VLDLR, VMA12, VTN, WDR55, XRN1, ZNF285, ZNF76, ZNHIT3, ZSCAN12
